Paper: PMC13684666
Gene lists read by software from the paper's tables and supplementary files (Rummagene). Names were converted to human gene symbols, whatever the organism studied; row order is not kept.

Column: media-6.xlsx-4AAB_gene_cluster_matrix_FC_sou-Unnamed_2
Genes (19): CAMK2N1, CCKAR, DGKI, DISP3, DYNC2H1, GRIK2, GRM7, PCDH8, PRKAR2B, RAP1GAP, SBNO2, SEMA4F, SLC9B2, SRCIN1, STMP1, STX3, UBE2O, VSTM2A, XKR4
